Source: Rummagene, which extracts columns of genes from supplementary tables. Genes are given as human symbols even where the study used another organism, and not in the table's order.

Genes (22): IL4, LTA, IFNG, IL9, HGF, TNFSF10, CXCL10, KITLG, CCL27, TNF, CCL7, CCL2, CCL5, IL7, IL6, IL2, IL3, IL13, IL17A, CXCL9, LIF, MIF
Column: 41598_2021_Article_86230.nxml--Cytokine
Caption: and anti-inflammatory cytokines: basic FGF; CTACK; Eotaxin; G-CSF; GM-CSF; GRO-alpha; HGF; IFN-alpha 2; IFN-gamma; IL-**1**  A total of 38 pro- and anti-inflammatory cytokine secretion to the medium collected from hiPSC-derived cells (basic FGF, CTACK, Eotaxin, G-CSF, GM-CSF, GRO-alpha, HGF, IFN-alpha 2, IFN-gamma, IL-1 alpha, IL-1 beta, IL-2, IL-2R alpha, IL-4, IL-6, IL-7, IL-8, IL-9, IL-12, IL-13, IL-17, IP-10, LIF, MCP-1, MCP-3, M-CSF, MIG, MIP-1 alpha, MIP-1 beta, PDGF-BB, NGF-beta, RANTES, SCF, SCGF-beta, SDF-1 alpha, TNF-alpha, TNF-beta, TRAIL) significantly changed after IRMean (pg/ml)Basic FGFCTACKEotaxinG-CSFGM-CSFGRO-alphaHGFIFN-alpha 2IFN-gammaIL-1 alphaIL-1 betaIL-2IL-2R alphaIL-3IL-4IL-6IL-7IL-8IL-9IL-12IL-13IL-17IP-10LIFMCP-1MCP-3M-CSFMIFMIGMIP-1 alphaMIP-1 betaNGF betaPDGF-BBRANTESSCFSCGF-betaSDF-1 alphaTNF-alphaTNF-betaTRAIL

Paper: PMC8021574
